Source: Rummagene, which extracts columns of genes from supplementary tables. Genes are given as human symbols even where the study used another organism, and not in the table's order.

Genes (61): TLR3 CSF2 CTSH CCL20 KRT10 IL1A RPS9 NR4A1 COL1A1 CLEC2A B2M IFIT1 GAPDH APCDD1 OAS2 OSR2 CTSL IL1B TXNRD1 RIGI GBP6 FOSB LIF MX1 PTGS2 RPL13A SAMD9 DNAJB1 GBP2 IER3 GDF15 SAMD9L NQO1 IFIT3 ICAM1 JUN GBP1 MX2 MMP3 GEM IL6 TXNIP HSPA6 HMOX1 IGF1 ODC1 IFIT2 BMP2 ATF3 SLC7A11 TNFAIP3 RPS28 DDIT3 GBP5 MMP1 SERPINB2 CXCL8 HSPA1A OAS1 KRT2 TGM1
Column: pone.0105263.s006.docx-0-Unnamed_1
Caption: and used for normalization using Genorm application [28], [29]. Primer sequences are detailed in **Table S1**  Primer sequences used in quantitative PCR experiments.(DOCX)  Click here for additional data file

Genes (123): KRT2 CLEC2A CXCL8 CCL20 SLC16A10 TMPRSS11A GPLD1 PBX1 CEMIP2 BIRC3 TAGLN3 ERO1B GATM OSR2 NCF2 TNF ARHGAP28 FMO2 DDX60 IL20 IL37 GCLM GEM SLC40A1 STS RIPOR1 GCNT1 CFAP263 PXDC1 IRAG2 AKR1C2 SERPINA3 CYP4B1 NQO1 MX1 ABHD12B IL13RA2 SEMA4G DAB2 NIPA1 SACS PLLP FEZ1 KIF20A ELOVL3 CYP4F11 PPP1R15A MCTP1 PXMP4 TRIB1 CLMP MDGA1 CTSL CYP24A1 TMT1A ULBP1 SIPA1L2 ATP13A3 SAMD9L MX2 PHF1 ARG2 AKR1C3 ETS1 MET KYNU PSAPL1 KRT15 MLLT3 CLEC2B MAP1B RARRES1 KCNJ2 TXNIP IFIT1 PIK3C2G CH25H AMACR SEC24D FETUB ARFGAP3 CDKN3 GBP2 CEACAM1 TLR3 UPP1 SLC6A15 FMO5 FTL CA6 GBP6 MSC FERMT1 IFI44 STEAP1 CTSH KRT77 IFIT3 INHBA MITF GAN NRG4 NR1D1 C5orf46 DDIT3 PSORS1C2 SH3BGRL2 LHFPL2 PHLDA1 NEDD4L UPK1A TM4SF19 ATF3 H1-1 IFI44L B3GNT2 C9orf72 IL24 CXCL10 TNFAIP3 TMEM255A ODC1 SERPINB12
Column: pone.0105263.s012.docx-0-Innate_Immunity_2
Caption: in functional families are given in Figure 4 and detailed in Tables S6 and **S7**  Restricted list of the 141 genes modulated by UVA1 in keratinocytes of reconstructed skins, in Affimetrix microarrays. Selection criteria of the restricted list of modulated genes were as follows: fold change modulation threshold >2 or <0.5, and the Adjp value <0.001. Ratio values <1 were transformed as -1/ratio value, so that positive and negative values denote up-regulations (red) and down-regulations (green), respectively. Eleven genes were classified into two or three functional families. They were marked with an asterisk. The section “Other” includes 30 genes that could not be classified in functional families, because their functions were not enough described or determined.(DOCX)  Click here for additional data file

Genes (38): OAS1 CXCL8 SLC7A11 LIF TXNRD1 GBP2 SAMD9 CSF2 CLEC2A ICAM1 JUN NR4A1 OAS2 IL1B IER3 PTGS2 IGF1 TNFAIP3 IL1A HSPA6 APCDD1 HSPA1A SAMD9L DDIT3 MX1 IFIT1 IL6 NQO1 MX2 CCL20 GBP5 IFIT2 DNAJB1 IFIT3 RIGI GBP1 TLR3 HMOX1
Column: pone.0105263.pdf-2-Unnamed_0

Genes (6): COL1A1 SERPINB2 MMP1 TXNIP GEM GDF15
Column: pone.0105263.pdf-3-Unnamed_0

Genes (32): KRT2 IL6 ODC1 CTSL MX2 MX1 KRT10 CLEC2A IFIT2 BMP2 CXCL8 CTSH PTGS2 CSF2 TNFAIP3 CCL20 IL1A IER3 GBP2 DDIT3 SAMD9L SERPINB2 LIF IFIT3 IFIT1 IL1B APCDD1 GBP6 TLR3 OSR2 ICAM1 SAMD9
Column: pone.0105263.pdf-4-Unnamed_0

Genes (9): TGM1 ATF3 GDF15 NQO1 MMP3 SLC7A11 TXNRD1 TXNIP GEM
Column: pone.0105263.pdf-5-Unnamed_0

Paper: PMC4139344
